Paper: PMC9355597 (part 4 of 4)
Source: Rummagene, which extracts columns of genes from supplementary tables. Genes are given as human symbols even where the study used another organism, and not in the table's order.

Column: DataSheet_3.csv--2q37_3
Genes (58): ACKR3, AGXT, ANKMY1, ANO7, AQP12A, AQP12B, ASB1, ASB18, ATG4B, BOK, CAPN10, COL6A3, COPS8, COPS9, D2HGDH, DRC11, DTYMK, DUSP28, ERFE, ESPNL, FARP2, GAL3ST2, GBX2, GPC1, GPR35, HDAC4, HDLBP, HES6, IFT54, ILKAP, ING5, KIF1A, KLHL30, LRRFIP1, MAB21L4, MLPH, MTERF4, NDUFA10, NEU4, OR6B2, OR6B3, OTOS, PASK, PDCD1, PER2, PPP1R7, PRLH, RAB17, RAMP1, RBM44, RNPEPL1, RTP5, SCLY, SNED1, STK25, THAP4, TWIST2, UBE2F

Column: DataSheet_3.csv--8p12
Genes (243): ADAM18, ADAM2, ADAM32, ADAM9, ADGRA2, ADHFE1, ADRB3, ALKAL1, ANK1, AP3M2, ARFGEF1, ARMC1, ASH2L, ASPH, ATP6V0D2, ATP6V1H, BAG4, BHLHE22, BPNT2, BRF2, C8orf34, C8orf44-SGK3, C8orf88, C8orf89, CA1, CA13, CA2, CA3, CA8, CALB1, CCDC25, CEBPD, CHCHD7, CHD7, CHMP4C, CHRNA6, CHRNB3, CLVS1, CLXN, CNBD1, CNGB3, COPS5, CPA6, CPNE3, CRH, CRISPLD1, CSPP1, CYP7A1, CYP7B1, DCAF4L2, DCTN6, DDHD2, DECR1, DKK4, DNAJC5B, DUSP26, DUSP4, E2F5, EIF4EBP1, ELOC, ELP3, ERLIN2, ESCO2, EXTL3, EYA1, FABP12, FABP4, FABP5, FABP9, FAM110B, FBXO16, FGFR1, FNTA, FZD3, GDAP1, GGH, GINS4, GOLGA7, GOT1L1, GPAT4, GSR, GTF2E2, HEY1, HGSNAT, HMBOX1, HNF4G, HOOK3, HTRA4, IDO1, IDO2, IKBKB, IL7, IMPA1, INTS9, JPH1, KAT6A, KCNB2, KCNU1, KIF13B, LACTB2, LEPROTL1, LETM2, LRRC69, LRRCC1, LSM1, LY96, LYN, LYPLA1, MAK16, MBOAT4, MCM4, MCMDC2, MMP16, MOS, MRPL15, MRPS28, MSC, MTFR1, MYBL1, NBN, NCOA2, NECAB1, NKAIN3, NKX6-3, NPBWR1, NRG1, NSD3, NSMAF, NUGGC, OPRK1, OSGIN2, OTUD6B, PAG1, PBK, PCMTD1, PDE7A, PENK, PEX2, PI15, PIP4P2, PKIA, PLAG1, PLAT, PLEKHA2, PLPBP, PLPP5, PMP2, PNOC, POFUT3, POLB, POMK, POTEA, PPDPFL, PPP1R42, PPP2CB, PRDM14, PREX2, PRKDC, PSKH2, PURG, PXDNL, RAB11FIP1, RAB2A, RALYL, RB1CC1, RBIS, RBPMS, RDH10, RGS20, RIPK2, RMDN1, RNF122, RNF170, RP1, RPL7, RPS20, RRS1, RUNX1T1, SARAF, SBSPON, SCARA3, SCARA5, SDCBP, SDR16C5, SFRP1, SGK3, SLC10A5, SLC20A2, SLC26A7, SLC7A13, SLCO5A1, SMIM18, SMIM19, SNAI2, SNTG1, SNX16, SOX17, SPIDR, ST18, STAR, STAU2, STMN2, SULF1, TACC1, TCEA1, TCF24, TCIM, TERF1, TEX15, TGS1, THAP1, TM2D2, TMEM64, TMEM68, TMEM70, TOX, TPD52, TRAM1, TRIM55, TRPA1, TTI2, TTPA, UBE2V2, UBE2W, UBXN2B, UBXN8, UNC5D, VCPIP1, VDAC3, VXN, WRN, WWP1, XKR4, XKR9, YTHDF3, ZBTB10, ZC2HC1A, ZFAND1, ZFHX4, ZMAT4, ZNF395, ZNF703, ZNF704

Column: DataSheet_3.csv--1p36_11
Genes (402): AADACL3, AADACL4, ACAP3, ACOT7, ACTL8, ACTRT2, AGMAT, AGRN, AGTRAP, AHDC1, AJAP1, AKR7A2, AKR7A3, AKR7L, ALDH4A1, ALPL, ANGPTL7, ANKRD65, ARHGEF10L, ARHGEF16, ARHGEF19, ARID1A, ASAP3, ATAD3A, ATAD3B, ATAD3C, ATP13A2, ATP5IF1, AUNIP, AURKAIP1, B3GALT6, C1QA, C1QB, C1QC, C1QTNF12, C1orf159, C1orf167, C1orf174, CA6, CALML6, CAMK2N1, CAMTA1, CAPZB, CASP9, CASZ1, CATSPER4, CCDC27, CCNL2, CD164L2, CD52, CDA, CDC42, CDK11A, CDK11B, CELA2A, CELA2B, CELA3A, CELA3B, CENPS, CENPS-CORT, CEP104, CEP85, CFAP107, CFAP74, CHD5, CIROZ, CLCN6, CLCNKA, CLCNKB, CLIC4, CLSTN1, CNKSR1, CNR2, CORT, CPLANE2, CPTP, CROCC, CRYBG2, CTNNBIP1, CTRC, DDI2, DDOST, DFFA, DFFB, DHDDS, DHRS3, DISP3, DNAJC11, DNAJC16, DNAJC8, DRAXIN, DVL1, E2F2, ECE1, EFHD2, EIF4G3, ELOA, EMC1, ENO1, EPB41, EPHA2, EPHA8, EPHB2, ERRFI1, ESPN, EXOSC10, EXTL1, EYA3, FAAP20, FAM110D, FAM131C, FAM43B, FAM76A, FBLIM1, FBXO2, FBXO42, FBXO44, FBXO6, FCN3, FGR, FHAD1, FNDC10, FUCA1, GABRD, GALE, GMEB1, GNB1, GPATCH3, GPN2, GPR153, GPR157, GPR3, GRHL3, H6PD, HES2, HES3, HES4, HES5, HMGCL, HMGN2, HNRNPCL1, HNRNPCL2, HNRNPCL3, HNRNPCL4, HNRNPR, HP1BP3, HSPB7, HSPG2, HTR1D, HTR6, ICMT, ID3, IFFO2, IFI6, IFNLR1, IGSF21, IL22RA1, INTS11, ISG15, KAZN, KCNAB2, KDF1, KDM1A, KIAA2013, KIF17, KIF1B, KLHDC7A, KLHL17, KLHL21, LACTBL1, LDLRAD2, LDLRAP1, LIN28A, LRRC38, LRRC47, LUZP1, LYPLA2, LZIC, MACO1, MAD2L2, MAN1C1, MAP3K6, MASP2, MECR, MED18, MEGF6, MFAP2, MFN2, MIB2, MICOS10, MICOS10-NBL1, MIIP, MMEL1, MMP23B, MORN1, MRPL20, MRTO4, MTFR1L, MTHFR, MTOR, MUL1, MXRA8, MYOM3, NADK, NBL1, NBPF1, NBPF3, NCMAP, NECAP2, NIPAL3, NMNAT1, NOC2L, NOL9, NPHP4, NPPA, NPPB, NR0B2, NUDC, OPRD1, OR4F16, OR4F29, OR4F5, OTUD3, PADI1, PADI2, PADI3, PADI4, PADI6, PAFAH2, PANK4, PAQR7, PARK7, PAX7, PDIK1L, PDPN, PER3, PERM1, PEX10, PEX14, PGD, PHACTR4, PHF13, PIGV, PIK3CD, PINK1, PITHD1, PLA2G2A, PLA2G2C, PLA2G2D, PLA2G2E, PLA2G2F, PLA2G5, PLCH2, PLEKHG5, PLEKHM2, PLEKHN1, PLOD1, PNRC2, PPP1R8, PRAMEF1, PRAMEF10, PRAMEF11, PRAMEF12, PRAMEF13, PRAMEF14, PRAMEF15, PRAMEF17, PRAMEF18, PRAMEF19, PRAMEF2, PRAMEF20, PRAMEF22, PRAMEF25, PRAMEF26, PRAMEF27, PRAMEF33, PRAMEF4, PRAMEF5, PRAMEF6, PRAMEF7, PRAMEF8, PRDM16, PRDM2, PRKCZ, PRXL2B, PTAFR, PUSL1, RAB42, RAP1GAP, RBP7, RCAN3, RCC1, RCC2, RER1, RERE, RHCE, RHD, RNF186, RNF207, RNF223, RPA2, RPL11, RPL22, RPS6KA1, RSRP1, RUNX3, SAMD11, SCNN1D, SDF4, SDHB, SELENON, SESN2, SFN, SH2D5, SH3BGRL3, SKI, SLC25A33, SLC25A34, SLC2A5, SLC2A7, SLC30A2, SLC35E2B, SLC45A1, SLC66A1, SLC9A1, SMIM1, SMPDL3B, SPATA21, SPEN, SPSB1, SRARP, SRM, SRRM1, SRSF10, SRSF4, SSU72, STMN1, STPG1, STX12, SYF2, SYTL1, SZRD1, TAF12, TARDBP, TAS1R1, TAS1R2, TAS1R3, TCEA3, TENT5B, TEX46, THAP3, THEMIS2, TMCO4, TMEM200B, TMEM201, TMEM222, TMEM240, TMEM278, TMEM50A, TMEM51, TMEM52, TMEM82, TNFRSF14, TNFRSF18, TNFRSF1B, TNFRSF25, TNFRSF4, TNFRSF8, TNFRSF9, TP73, TPRG1L, TRIM63, TRNAU1AP, TRNP1, TTC34, TTLL10, UBE2J2, UBE4B, UBIAD1, UBR4, UBXN10, UBXN11, UQCRHL, USP48, UTS2, VAMP3, VPS13D, VWA1, VWA5B1, WASF2, WDTC1, WNT4, WRAP73, XKR8, YTHDF2, ZBTB17, ZBTB40, ZBTB48, ZDHHC18, ZNF436, ZNF593, ZNF683

Column: DataSheet_3.csv--3q22_3
Genes (6): A4GNT, ARMC8, CLDN18, DBR1, DZIP1L, SOX14

Column: DataSheet_3.csv--1p36_21
Genes (397): AADACL3, AADACL4, ACAP3, ACOT7, ACTL8, ACTRT2, AGMAT, AGRN, AGTRAP, AHDC1, AJAP1, AKR7A2, AKR7A3, AKR7L, ALDH4A1, ALPL, ANGPTL7, ANKRD65, ARHGEF10L, ARHGEF16, ARHGEF19, ARID1A, ASAP3, ATAD3A, ATAD3B, ATAD3C, ATP13A2, ATP5IF1, AUNIP, AURKAIP1, B3GALT6, C1QA, C1QB, C1QC, C1QTNF12, C1orf159, C1orf167, C1orf174, CA6, CALML6, CAMK2N1, CAMTA1, CAPZB, CASP9, CASZ1, CATSPER4, CCDC27, CCNL2, CD164L2, CD52, CDA, CDC42, CDK11A, CDK11B, CELA2A, CELA2B, CELA3A, CELA3B, CENPS, CENPS-CORT, CEP104, CEP85, CFAP107, CFAP74, CHD5, CIROZ, CLCN6, CLCNKA, CLCNKB, CLIC4, CLSTN1, CNKSR1, CNR2, CORT, CPLANE2, CPTP, CROCC, CRYBG2, CTNNBIP1, CTRC, DDI2, DDOST, DFFA, DFFB, DHDDS, DHRS3, DISP3, DNAJC11, DNAJC16, DNAJC8, DRAXIN, DVL1, E2F2, ECE1, EFHD2, EIF4G3, ELOA, EMC1, ENO1, EPHA2, EPHA8, EPHB2, ERRFI1, ESPN, EXOSC10, EXTL1, EYA3, FAAP20, FAM110D, FAM131C, FAM43B, FAM76A, FBLIM1, FBXO2, FBXO42, FBXO44, FBXO6, FCN3, FGR, FHAD1, FNDC10, FUCA1, GABRD, GALE, GMEB1, GNB1, GPATCH3, GPN2, GPR153, GPR157, GPR3, GRHL3, H6PD, HES2, HES3, HES4, HES5, HMGCL, HMGN2, HNRNPCL1, HNRNPCL2, HNRNPCL3, HNRNPCL4, HNRNPR, HP1BP3, HSPB7, HSPG2, HTR1D, HTR6, ICMT, ID3, IFFO2, IFI6, IFNLR1, IGSF21, IL22RA1, INTS11, ISG15, KAZN, KCNAB2, KDF1, KDM1A, KIAA2013, KIF17, KIF1B, KLHDC7A, KLHL17, KLHL21, LACTBL1, LDLRAD2, LDLRAP1, LIN28A, LRRC38, LRRC47, LUZP1, LYPLA2, LZIC, MACO1, MAD2L2, MAN1C1, MAP3K6, MASP2, MED18, MEGF6, MFAP2, MFN2, MIB2, MICOS10, MICOS10-NBL1, MIIP, MMEL1, MMP23B, MORN1, MRPL20, MRTO4, MTFR1L, MTHFR, MTOR, MUL1, MXRA8, MYOM3, NADK, NBL1, NBPF1, NBPF3, NCMAP, NECAP2, NIPAL3, NMNAT1, NOC2L, NOL9, NPHP4, NPPA, NPPB, NR0B2, NUDC, OR4F16, OR4F29, OR4F5, OTUD3, PADI1, PADI2, PADI3, PADI4, PADI6, PAFAH2, PANK4, PAQR7, PARK7, PAX7, PDIK1L, PDPN, PER3, PERM1, PEX10, PEX14, PGD, PHACTR4, PHF13, PIGV, PIK3CD, PINK1, PITHD1, PLA2G2A, PLA2G2C, PLA2G2D, PLA2G2E, PLA2G2F, PLA2G5, PLCH2, PLEKHG5, PLEKHM2, PLEKHN1, PLOD1, PNRC2, PPP1R8, PRAMEF1, PRAMEF10, PRAMEF11, PRAMEF12, PRAMEF13, PRAMEF14, PRAMEF15, PRAMEF17, PRAMEF18, PRAMEF19, PRAMEF2, PRAMEF20, PRAMEF22, PRAMEF25, PRAMEF26, PRAMEF27, PRAMEF33, PRAMEF4, PRAMEF5, PRAMEF6, PRAMEF7, PRAMEF8, PRDM16, PRDM2, PRKCZ, PRXL2B, PTAFR, PUSL1, RAB42, RAP1GAP, RBP7, RCAN3, RCC1, RCC2, RER1, RERE, RHCE, RHD, RNF186, RNF207, RNF223, RPA2, RPL11, RPL22, RPS6KA1, RSRP1, RUNX3, SAMD11, SCNN1D, SDF4, SDHB, SELENON, SESN2, SFN, SH2D5, SH3BGRL3, SKI, SLC25A33, SLC25A34, SLC2A5, SLC2A7, SLC30A2, SLC35E2B, SLC45A1, SLC66A1, SLC9A1, SMIM1, SMPDL3B, SPATA21, SPEN, SPSB1, SRARP, SRM, SRRM1, SRSF10, SSU72, STMN1, STPG1, STX12, SYF2, SYTL1, SZRD1, TAF12, TARDBP, TAS1R1, TAS1R2, TAS1R3, TCEA3, TENT5B, TEX46, THAP3, THEMIS2, TMCO4, TMEM201, TMEM222, TMEM240, TMEM278, TMEM50A, TMEM51, TMEM52, TMEM82, TNFRSF14, TNFRSF18, TNFRSF1B, TNFRSF25, TNFRSF4, TNFRSF8, TNFRSF9, TP73, TPRG1L, TRIM63, TRNAU1AP, TRNP1, TTC34, TTLL10, UBE2J2, UBE4B, UBIAD1, UBR4, UBXN10, UBXN11, UQCRHL, USP48, UTS2, VAMP3, VPS13D, VWA1, VWA5B1, WASF2, WDTC1, WNT4, WRAP73, XKR8, YTHDF2, ZBTB17, ZBTB40, ZBTB48, ZDHHC18, ZNF436, ZNF593, ZNF683

Column: DataSheet_3.csv--6q16_1
Genes (50): AKIRIN2, ANKRD6, ASCC3, BACH2, C6orf163, CASP8AP2, CCNC, CFAP206, CGA, CNR1, COQ3, EPHA7, FAXC, FBXL4, FHL5, FUT9, GABRR1, GABRR2, GJA10, GJB7, GPR63, GRIK2, HTR1E, KLHL32, LYRM2, MANEA, MAP3K7, MCHR2, MDN1, MMS22L, NDUFAF4, ORC3, PM20D2, PNISR, PNRC1, POU3F2, PRDM13, RARS2, RNGTT, RRAGD, SIM1, SLC35A1, SMIM8, SPACA1, SRSF12, TSTD3P, UBE2J1, UFL1, USP45, ZNF292

Column: DataSheet_3.csv--3p21_31
Genes (244): ABHD14A, ABHD14A-ACY1, ABHD14B, ABHD5, ABHD6, ACKR2, ACOX2, ACTR8, ACY1, ALAS1, ALS2CL, AMIGO3, AMT, ANO10, APEH, APPL1, ARF4, ARHGEF3, ARIH2, ASB14, ATRIP, BAP1, BSN, C3orf18, C3orf62, CACNA1D, CACNA2D2, CACNA2D3, CAMKV, CAMP, CCDC12, CCDC13, CCDC51, CCDC66, CCDC71, CCR1, CCR2, CCR3, CCR5, CCR9, CCRL2, CDC25A, CDCP1, CDHR4, CELSR3, CEP15, CFAP20DC, CHDH, CIMIP7, CISH, CLEC3B, COL7A1, CRIPTO, CSPG5, CXCR6, CYB561D2, CYP8B1, DAG1, DALRD3, DCAF1, DCP1A, DENND6A, DHX30, DNAH1, DNAH12, DNASE1L3, DOCK3, DUSP7, ELP6, ERC2, EXOSC7, FAM107A, FAM3D, FBXW12, FEZF2, FHIT, FLNB, FYCO1, GASK1A, GLT8D1, GLYCTK, GMPPB, GNAI2, GNAT1, GNL3, GPR62, GPX1, GRM2, HEMK1, HESX1, HHATL, HIGD1A, HYAL1, HYAL2, HYAL3, IFRD2, IHO1, IL17RB, IL17RD, IMPDH2, INKA1, IP6K1, IP6K2, IQCF1, IQCF2, IQCF3, IQCF5, IQCF6, ITIH1, ITIH3, ITIH4, KCTD6, KIAA1143, KIF15, KIF9, KLHDC8B, KLHL18, KLHL40, KRABD1, LAMB2, LARS2, LIMD1, LRRC2, LRTM1, LSMEM2, LTF, LZTFL1, MANF, MAP4, MAPKAPK3, MON1A, MST1, MST1R, MUSTN1, MYL3, NBEAL2, NCKIPSD, NDUFAF3, NEK4, NICN1, NISCH, NKTR, NME6, NPRL2, NT5DC2, P4HTM, PARP3, PBRM1, PCBP4, PDE12, PDHB, PFKFB4, PHF7, PLXNB1, POC1A, POMGNT2, PPM1M, PRKAR2A, PRKCD, PRSS50, PTH1R, PTPN23, PTPRG, PXK, QRICH1, RAD54L2, RASSF1, RBM15B, RBM5, RBM6, RFT1, RHOA, RNF123, RPL29, RPP14, RRP9, RTP3, SACM1L, SCAP, SEC22C, SELENOK, SEMA3B, SEMA3F, SEMA3G, SETD2, SFMBT1, SHISA5, SLC25A20, SLC26A6, SLC38A3, SLC6A20, SLMAP, SMARCC1, SNRK, SPATA12, SPCS1, SPINK8, SS18L2, STAB1, STIMATE, STIMATE-MUSTN1, TASOR, TCAIM, TCTA, TEX264, TGM4, TKT, TLR9, TMA7, TMEM115, TMEM158, TMEM42, TMEM89, TMIE, TNNC1, TOPAZ1, TRAIP, TREX1, TUSC2, TWF2, UBA7, UCN2, UQCC5, UQCRC1, USP19, USP4, VIPR1, WDR6, WDR82, WNT5A, XCR1, ZBTB47, ZDHHC3, ZKSCAN7, ZMYND10, ZNF197, ZNF35, ZNF445, ZNF501, ZNF502, ZNF589, ZNF660, ZNF662, ZNF852

Column: DataSheet_3.csv--4q34_3
Genes (138): AADAT, ACSL1, ADAM29, AGA, ANKRD37, ANXA10, APELA, ARFIP1, ARHGAP10, ASB5, ASIC5, C4orf46, CASP3, CBR4, CCDC110, CDKN2AIP, CENPU, CEP44, CFAP96, CFAP97, CLCN3, CLDN22, CLDN24, CPE, CTSO, CYP4V2, DCHS2, DCLK2, DCTD, DDX60, DDX60L, DUX4, EDNRA, ENPP6, ETFDH, F11, FAM149A, FAT1, FBXO8, FBXW7, FGA, FGB, FGG, FHDC1, FHIP1A, FNIP2, FRG1, FRG2, FSTL5, GALNT7, GALNTL6, GASK1B, GATB, GK3, GLRA3, GLRB, GPM6A, GRIA2, GUCY1A1, GUCY1B1, HAND2, HELT, HMGB2, HPF1, HPGD, ING2, IRF2, KLHL2, KLKB1, LRAT, LRBA, LRP2BP, MAB21L2, MAP9, MFAP3L, MND1, MSMO1, MTNR1A, NAF1, NEIL3, NEK1, NPY1R, NPY2R, NPY5R, NR3C2, PALLD, PDGFC, PDLIM3, PLRG1, PPID, PRIMPOL, PRMT9, PRSS48, RAPGEF2, RBM46, RNF175, RPS3A, RWDD4, RXFP1, SAP30, SCRG1, SFRP2, SH3D19, SH3RF1, SLC25A4, SMIM31, SNX25, SORBS2, SPATA4, SPCS3, SPMIP2, SPOCK3, STOX2, TDO2, TENM3, TIGD4, TKTL2, TLL1, TLR2, TLR3, TMA16, TMEM131L, TMEM144, TMEM154, TMEM184C, TMEM192, TRAPPC11, TRIM2, TRIM60, TRIM61, TRIML1, TRIML2, TTC29, UFSP2, VEGFC, WDR17, WWC2, ZFP42

Column: DataSheet_3.csv--7q34
Genes (269): AASS, ABCB8, ABCF2, ACTR3B, ACTR3C, ADCK2, AGAP3, AGBL3, AGK, AHCYL2, AKR1B1, AKR1B10, AKR1B15, AKR1D1, ANKRD7, AOC1, ARF5, ARHGEF35, ARHGEF5, ASB10, ASB15, ASIC3, ASZ1, ATG9B, ATP6V0A4, ATP6V0E2, ATP6V1F, BPGM, BRAF, C7orf33, CADPS2, CALD1, CALU, CAPZA2, CASP2, CAV1, CAV2, CCDC136, CDK5, CEP41, CFTR, CHCHD3, CHPF2, CHRM2, CLCN1, CLEC2L, CLEC5A, CNOT4, CNPY1, CNTNAP2, COPG2, CPA1, CPA2, CPA4, CPA5, CPED1, CREB3L2, CRYGN, CTAGE15, CTAGE4, CTAGE6, CTAGE8, CTTNBP2, CUL1, CYREN, DENND11, DENND2A, DGKI, DNAJB6, DPP6, DRC11L, DYNC2I1, EN2, EPHA1, EPHB6, ESYT2, EXOC4, EZH2, FAM131B, FAM180A, FAM3C, FASTK, FEZF1, FLNC, FMC1, FMC1-LUC7L2, FSCN3, GALNT11, GALNTL5, GARIN1A, GARIN1B, GBX1, GCC1, GIMAP1, GIMAP1-GIMAP5, GIMAP2, GIMAP4, GIMAP5, GIMAP6, GIMAP7, GIMAP8, GPR37, GRM8, GSTK1, HILPDA, HIPK2, HTR5A, HYAL4, IFT56, IMPDH1, ING3, INSIG1, IQUB, IRF5, KCND2, KCNH2, KCP, KDM7A, KEL, KIAA1549, KLF14, KLHDC10, KLRG2, KMT2C, KRABD3, LEP, LMBR1, LMOD2, LOC728743, LRGUK, LRRC4, LRRC61, LSM8, LUC7L2, MEST, MET, METTL2B, MGAM, MGAM2, MKLN1, MKRN1, MNX1, MRPS33, NCAPG2, NDUFA5, NDUFB2, NOBOX, NOM1, NOS3, NRF1, NUB1, NUP205, OPN1SW, OR2A1, OR2A12, OR2A14, OR2A2, OR2A25, OR2A5, OR2A7, OR2F1, OR2F2, OR6B1, OR6V1, OR9A2, OR9A4, PARP12, PAX4, PAXIP1, PDIA4, PIP, PLXNA4, PODXL, POT1, PRKAG2, PRRT4, PRSS1, PRSS2, PRSS37, PRSS58, PTN, PTPRN2, PTPRZ1, RAB19, RARRES2, RBM28, RBM33, REPIN1, RHEB, RNF133, RNF148, RNF32, SHH, SLC13A1, SLC13A4, SLC35B4, SLC37A3, SLC4A2, SMARCD3, SMKR1, SMO, SND1, SOFU1, SPAM1, SSBP1, SSMEM1, ST7, STMP1, STRA8, STRIP2, SVOPL, TAS2R16, TAS2R3, TAS2R38, TAS2R39, TAS2R4, TAS2R40, TAS2R41, TAS2R5, TAS2R60, TBXAS1, TCAF1, TCAF2, TES, TFEC, TMEM139, TMEM140, TMEM176A, TMEM176B, TMEM178B, TMEM209, TMEM213, TMEM229A, TMUB1, TNPO3, TPK1, TRIM24, TRPV5, TRPV6, TSGA13, TSPAN12, TSPAN33, UBE2H, UBE3C, UBN2, VIPR2, WASL, WDR86, WDR91, WEE2, WNT16, WNT2, XRCC2, ZC3HAV1, ZC3HAV1L, ZC3HC1, ZNF212, ZNF282, ZNF398, ZNF425, ZNF467, ZNF746, ZNF775, ZNF777, ZNF783, ZNF786, ZNF800, ZNF862, ZYX

Column: DataSheet_3.csv--1p12
Genes (81): ADAM30, AMPD1, ANKRD34A, ANKRD35, AP4B1, ATP1A1, BCAS2, BCL2L15, CASQ2, CD101, CD160, CD2, CD58, CSDE1, DCLRE1B, DENND2C, GDAP2, GPHRA, HAO2, HIPK1, HJV, HMGCS2, HSD3B1, HSD3B2, IGSF3, ITGA10, LIX1L, MAB21L3, MAGI3, MAN1A2, NBPF10, NBPF15, NBPF20, NBPF8, NGF, NHLH2, NOTCH2, NRAS, NUDT17, NUDT4B, OLFML3, PDZK1, PEX11B, PHGDH, PHTF1, PIAS3, POLR3C, POLR3GL, PPIAL4A, PPIAL4D, PPIAL4E, PTGFRN, PTPN22, RBM8A, REG4, RNF115, RSBN1, RUMY2, RUMY3, RUMY4, SEC22B, SIKE1, SLC22A15, SPAG17, SRGAP2B, SRGAP2C, SYCP1, SYT6, TBX15, TENT5C, TRIM33, TRIM45, TSHB, TSPAN2, TTF2, TXNIP, VANGL1, VTCN1, WARS2, WDR3, ZNF697

Column: DataSheet_3.csv--11q21
Genes (69): AMOTL1, ANKRD42, ANKRD49, BKGD, C11orf97, CCDC81, CCDC82, CCDC83, CCDC89, CCDC90B, CEP295, CEP57, CHORDC1, CREBZF, CTSC, CWC15, DDIAS, DEUP1, DLG2, EED, ENDOD1, FAM181B, FAM76B, FAT3, FUT4, FZD4, GPR83, GRM5, HEPHL1, HIKESHI, IZUMO1R, JRKL, KDM4D, KDM4E, MAML2, ME3, MED17, MRE11, MTMR2, MTNR1B, NAALAD2, NOX4, PANX1, PCF11, PICALM, PIWIL4, PRCP, PRSS23, RAB30, RAB38, SESN3, SLC36A4, SMCO4, SRSF8, SYTL2, TAF1D, TMEM126A, TMEM126B, TMEM135, TRIM49, TRIM49C, TRIM49D1, TRIM49D2, TRIM64, TRIM64B, TRIM77, TYR, UBTFL1, VSTM5

Column: DataSheet_3.csv--8p11_21_1
Genes (163): ADAM18, ADAM2, ADAM28, ADAM32, ADAM7, ADAM9, ADAMDEC1, ADGRA2, ADRA1A, ADRB3, ANK1, AP3M2, ASAH1, ASH2L, ATP6V1B2, BAG4, BIN3, BMP1, BNIP3L, BRF2, C8orf58, CCAR2, CCDC25, CDCA2, CHMP7, CHRNA2, CHRNA6, CHRNB3, CLU, CSGALNACT1, DCTN6, DDHD2, DKK4, DMTN, DOCK5, DOK2, DPYSL2, DUSP26, DUSP4, EBF2, EGR3, EIF4EBP1, ELP3, ENTPD4, EPHX2, ERLIN2, ESCO2, EXTL3, FBXO16, FGF17, FGFR1, FGL1, FHIP2B, FNTA, FZD3, GFRA2, GINS4, GNRH1, GOLGA7, GOT1L1, GPAT4, GSR, GTF2E2, HGSNAT, HMBOX1, HOOK3, HR, HTRA4, IDO1, IDO2, IKBKB, INTS10, INTS9, KAT6A, KCNU1, KCTD9, KIF13B, LEPROTL1, LETM2, LGI3, LOXL2, LPL, LSM1, LZTS1, MAK16, MBOAT4, NAT1, NAT2, NEFL, NEFM, NKX2-6, NKX3-1, NKX6-3, NPM2, NRG1, NSD3, NUDT18, NUGGC, PBK, PCM1, PDLIM2, PEBP4, PHYHIP, PIWIL2, PLAT, PLEKHA2, PLPBP, PLPP5, PNMA2, PNOC, POFUT3, POLB, POLR3D, POMK, POTEA, PPP2CB, PPP2R2A, PPP3CC, PSD3, PTK2B, PURG, R3HCC1, RAB11FIP1, RBPMS, REEP4, RHOBTB2, RNF122, RNF170, SARAF, SCARA3, SCARA5, SFRP1, SFTPC, SH2D4A, SLC18A1, SLC20A2, SLC25A37, SLC39A14, SMIM18, SMIM19, SORBS3, STAR, STC1, STMN4, TACC1, TCIM, TEX15, THAP1, TM2D2, TNFRSF10A, TNFRSF10B, TNFRSF10C, TNFRSF10D, TRIM35, TTI2, UBXN8, UNC5D, VDAC3, WRN, XPO7, ZMAT4, ZNF395, ZNF703

Column: DataSheet_3.csv--8p11_23
Genes (650): AARD, ABRA, ADAM18, ADAM2, ADAM28, ADAM32, ADAM7, ADAM9, ADAMDEC1, ADCK5, ADCY8, ADGRA2, ADGRB1, ADHFE1, ADRA1A, ADRB3, AGO2, AGPAT5, ALKAL1, ANGPT1, ANGPT2, ANK1, ANKRD46, ANXA13, AP3M2, ARC, ARFGEF1, ARHGAP39, ARHGEF10, ARMC1, ASAH1, ASAP1, ASH2L, ASPH, ATAD2, ATP6V0D2, ATP6V1B2, ATP6V1C1, ATP6V1H, AZIN1, BAALC, BAG4, BHLHE22, BIN3, BLK, BMP1, BNIP3L, BOP1, BPNT2, BRF2, C8orf33, C8orf34, C8orf44-SGK3, C8orf48, C8orf58, C8orf74, C8orf76, C8orf82, C8orf88, C8orf89, CA1, CA13, CA2, CA3, CA8, CALB1, CATSPERQ, CCAR2, CCDC166, CCDC25, CCN4, CCNE2, CDCA2, CDH17, CEBPD, CFAP418, CHCHD7, CHD7, CHMP4C, CHMP7, CHRAC1, CHRNA2, CHRNA6, CHRNB3, CIBAR1, CLDN23, CLN8, CLU, CLVS1, CLXN, CNBD1, CNGB3, CNOT7, COL14A1, COL22A1, COLEC10, COMMD5, COPS5, COX6C, CPA6, CPNE3, CPQ, CPSF1, CRH, CRISPLD1, CSGALNACT1, CSMD1, CSMD3, CSPP1, CTHRC1, CTSB, CYC1, CYP11B1, CYP11B2, CYP7A1, CYP7B1, CYRIB, DCAF13, DCAF4L2, DCSTAMP, DCTN6, DDHD2, DECR1, DEFA1, DEFA1B, DEFA3, DEFA4, DEFA5, DEFA6, DEFB1, DEFB103A, DEFB104A, DEFB105A, DEFB106A, DEFB107A, DEFB109B, DEFB130A, DEFB134, DEFB135, DEFB136, DEFB4A, DEFB4B, DENND3, DEPTOR, DERL1, DGAT1, DKK4, DLC1, DLGAP2, DMTN, DNAAF11, DNAJC5B, DOCK5, DOK2, DPY19L4, DPYS, DPYSL2, DSCC1, DUSP26, DUSP4, E2F5, EBAG9, EBF2, EEF1D, EFR3A, EGR3, EIF3E, EIF3H, EIF4EBP1, ELOC, ELP3, EMC2, ENPP2, ENTPD4, ENY2, EPHX2, EPPK1, ERI1, ERICH1, ERICH5, ERLIN2, ESCO2, ESRP1, EXOSC4, EXT1, EXTL3, EYA1, FABP12, FABP4, FABP5, FABP9, FAM110B, FAM135B, FAM167A, FAM86B1, FAM86B2, FAM90A10, FAM90A7, FAM91A1, FBXL6, FBXO16, FBXO25, FBXO32, FBXO43, FDFT1, FER1L6, FGF17, FGF20, FGFR1, FGL1, FHIP2B, FNTA, FOXH1, FSBP, FZD3, FZD6, GATA4, GDAP1, GDF6, GEM, GFRA2, GFUS, GGH, GINS4, GLI4, GML, GNRH1, GOLGA7, GOT1L1, GPAA1, GPAT4, GPIHBP1, GPR20, GPT, GRHL2, GRINA, GSDMC, GSDMD, GSR, GTF2E2, HAS2, HEY1, HGH1, HGSNAT, HHLA1, HMBOX1, HNF4G, HOOK3, HR, HSF1, HTRA4, IDO1, IDO2, IKBKB, IL7, IMPA1, INTS10, INTS8, INTS9, IQANK1, JPH1, JRK, KAT6A, KBTBD11, KCNB2, KCNK9, KCNQ3, KCNS2, KCNU1, KCNV1, KCTD9, KHDRBS3, KIF13B, KIFC2, KLF10, KLHL38, LACTB2, LAPTM4B, LEPROTL1, LETM2, LGI3, LONRF1, LOXL2, LPL, LRATD2, LRP12, LRRC14, LRRC24, LRRC69, LRRCC1, LSM1, LY6D, LY6E, LY6H, LY6K, LY96, LYN, LYNX1, LYPD2, LYPLA1, LZTS1, MAF1, MAFA, MAK16, MAL2, MAPK15, MATN2, MBOAT4, MCM4, MCMDC2, MCPH1, MED30, MFHAS1, MICU3, MMP16, MOS, MROH1, MROH5, MROH6, MRPL13, MRPL15, MRPS28, MSC, MSR1, MSRA, MTBP, MTDH, MTERF3, MTFR1, MTMR7, MTMR9, MTSS1, MTUS1, MYBL1, MYC, MYOM2, NAPRT, NAT1, NAT2, NBN, NCALD, NCOA2, NDRG1, NDUFAF6, NDUFB9, NECAB1, NEFL, NEFM, NEIL2, NIPAL2, NKAIN3, NKX2-6, NKX3-1, NKX6-3, NPBWR1, NPM2, NRBP2, NRG1, NSD3, NSMAF, NSMCE2, NTAQ1, NUDCD1, NUDT18, NUGGC, OC90, ODF1, OPLAH, OPRK1, OR4F21, OSGIN2, OSR2, OTUD6B, OXR1, PABPC1, PAG1, PARP10, PBK, PCM1, PCMTD1, PDE7A, PDGFRL, PDLIM2, PDP1, PEBP4, PENK, PEX2, PHF20L1, PHYHIP, PI15, PINX1, PIP4P2, PIWIL2, PKHD1L1, PKIA, PLAG1, PLAT, PLEC, PLEKHA2, PLEKHF2, PLPBP, PLPP5, PMP2, PNMA2, PNOC, POFUT3, POLB, POLR2K, POLR3D, POMK, POP1, POTEA, POU5F1B, PPDPFL, PPP1R16A, PPP1R3B, PPP1R42, PPP2CB, PPP2R2A, PPP3CC, PRAG1, PRDM14, PREX2, PRKDC, PRR23D1, PRR23D2, PRSS55, PSCA, PSD3, PSKH2, PTDSS1, PTK2, PTK2B, PTP4A3, PUF60, PURG, PXDNL, PYCR3, R3HCC1, RAB11FIP1, RAB2A, RAD21, RAD54B, RALYL, RB1CC1, RBIS, RBM12B, RBPMS, RDH10, RECQL4, REEP4, RGS20, RGS22, RHOBTB2, RHPN1, RIDA, RIMS2, RIPK2, RMDN1, RNF122, RNF139, RNF170, RNF19A, RP1, RP1L1, RPL30, RPL7, RPL8, RPS20, RRM2B, RRS1, RSPO2, RUNX1T1, SACK1A, SACK1H, SAMD12, SARAF, SBSPON, SCARA3, SCARA5, SCRIB, SCRT1, SCX, SDC2, SDCBP, SDR16C5, SFRP1, SFTPC, SGCZ, SGK3, SH2D4A, SHARPIN, SLA, SLC10A5, SLC18A1, SLC20A2, SLC25A32, SLC25A37, SLC26A7, SLC30A8, SLC33A2, SLC35G5, SLC39A14, SLC39A4, SLC45A4, SLC52A2, SLC7A13, SLC7A2, SLCO5A1, SLURP1, SMIM18, SMIM19, SNAI2, SNTB1, SNTG1, SNX16, SNX31, SORBS3, SOX17, SOX7, SPAG1, SPAG11A, SPAG11B, SPATC1, SPIDR, SQLE, ST18, ST3GAL1, STAR, STAU2, STC1, STK3, STMN2, STMN4, SULF1, SYBU, TACC1, TAF2, TATDN1, TBC1D31, TCEA1, TCF24, TCIM, TDRP, TERF1, TEX15, TG, TGS1, THAP1, THEM6, TIGD5, TM2D2, TMEM64, TMEM65, TMEM67, TMEM68, TMEM70, TMEM71, TMEM74, TNFRSF10A, TNFRSF10B, TNFRSF10C, TNFRSF10D, TNFRSF11B, TNKS, TONSL, TOP1MT, TOX, TP53INP1, TPD52, TRAM1, TRAPPC9, TRHR, TRIB1, TRIM35, TRIM55, TRIQK, TRMT9B, TRPA1, TRPS1, TSNARE1, TSPYL5, TTI2, TTPA, TUSC3, TYW2, UBE2V2, UBE2W, UBR5, UBXN2B, UBXN8, UNC5D, UQCRB, USP17L1, USP17L2, USP17L3, USP17L4, USP17L7, USP17L8, UTP23, VCPIP1, VDAC3, VIRMA, VPS13B, VPS28, VPS37A, VXN, WASHC5, WDR97, WRN, WWP1, XKR4, XKR5, XKR6, XKR9, XPO7, YTHDF3, YWHAZ, ZBTB10, ZC2HC1A, ZC3H3, ZDHHC2, ZFAND1, ZFAT, ZFHX4, ZFP41, ZFPM2, ZFTRAF1, ZHX1, ZHX1-C8orf76, ZHX2, ZMAT4, ZNF16, ZNF250, ZNF251, ZNF34, ZNF395, ZNF517, ZNF572, ZNF596, ZNF623, ZNF696, ZNF7, ZNF703, ZNF704, ZNF705B, ZNF705D, ZNF705G, ZNF706, ZNF707
